Paper: PMC5380835
Source: Rummagene, which extracts columns of genes from supplementary tables. Genes are given as human symbols even where the study used another organism, and not in the table's order.

Column: tpj201597x1.xlsx-S1-protein-drug_binding_site-Gene_Name
Caption: Click here for additional data file
Genes (245): ABCB10, ABL1, ABL2, ACE, ACHE, ACSM2A, ACY1, ADK, ADORA2A, ADRB2, AGA, AGO2, AKR1B1, AKR1B10, AKR1C1, AKR1C2, AKR1C3, AKR1D1, ALB, ALDH2, AOC1, APOD, AR, ARG1, ASRGL1, ASS1, AURKA, BAIAP2, BCAT1, BCAT2, BCHE, BMX, BRAF, BRD4, BST1, BTK, CA1, CA12, CA13, CA14, CA2, CA7, CA9, CAMK2A, CAMK2G, CBR1, CD38, CDK2, CDK8, CDO1, CES1, CHAT, CLIC1, CLIC2, CPB2, CRABP2, CRAT, CTDSP1, CYP17A1, CYP19A1, CYP2A13, CYP2A6, CYP2B6, CYP2C8, CYP2C9, CYP2D6, CYP2E1, CYP3A4, CYP46A1, CYP51A1, DCK, DDR1, DEFB1, DHFR, DPP4, EGFR, ENPEP, EPHX2, EPRS1, ERBB3, ERBB4, ESR1, ESR2, F10, F11, F2, FABP4, FARS2, FDPS, FECH, FKBP1A, FKBP1B, FKBP2, FKBP3, FKBP4, FKBP5, FOLH1, FOLR2, GABBR1, GATM, GBA1, GLRX2, GLRX3, GLRX5, GLS, GRIA2, GRIK1, GRM5, GSR, GSS, GSTA1, GSTA2, GSTA3, GSTM1, GSTM2, GSTO1, GSTO2, GSTP1, GSTT2, GSTT2B, GSTZ1, HAGH, HDAC2, HDAC7, HDAC8, HEXB, HIF1AN, HLA-A, HLA-B, HLA-DQA1, HMGCR, HNMT, HPGDS, HSD11B1, HSD17B1, IL6R, INS, ITGAL, ITK, KDR, KIT, LCK, LPA, LTC4S, LYZ, MAOB, MAP3K7, MAPK11, MAPK14, MAT2A, MDM2, MDM4, MEN1, METAP2, MGAM, MIF, MIOX, MMACHC, MMP12, MMP13, MMP8, NAALAD2, NAMPT, NEDD4, NMRAL1, NNMT, NOS2, NOS3, NQO2, NR1I2, NR3C1, NR3C2, NT5C2, NT5E, NUF2, ORM2, PAH, PAK6, PCNA, PDE10A, PDE4A, PDE4B, PDE4D, PDE5A, PDE6C, PDXK, PFKFB3, PGR, PHKG2, PIM1, PLAU, PLG, PMM2, PNMT, PNP, PPARD, PPARG, PPIA, PRKACA, PRKG1, PTGES, PTGIS, PTGR1, PTGR2, PTGR3, PUS1, PYGL, RARB, RARG, RARS1, RBP2, RBP4, REN, RET, RFK, RORC, RXRA, S100A4, SERPINA1, SERPINA6, SERPINA7, SHBG, SIGLEC7, SOD1, SPR, SRC, ST14, SULT1A1, SULT1A3, SULT1E1, SULT2A1, SULT2B1, SYK, THRA, THRB, TNNC1, TOP2B, TREM1, TTPA, TTR, TYMS, ULBP3, UXS1, VDR, WARS1

Column: tpj201597x1.xlsx-S2-nsSNVs_map_binding_site-Gene_Name
Caption: Click here for additional data file
Genes (206): ABCB10, ABL1, ABL2, ACE, ACHE, ACSM2A, ADK, ADORA2A, ADRB2, AGA, AGO2, AKR1B1, AKR1B10, AKR1C1, AKR1C2, AKR1C3, AKR1D1, ALB, ALDH2, AOC1, APOD, AR, ARG1, ASRGL1, ASS1, AURKA, BCAT1, BCHE, BMX, BRAF, BST1, BTK, CA1, CA12, CA13, CA14, CA2, CA7, CA9, CBR1, CD38, CDK2, CDK8, CDO1, CES1, CHAT, CLIC1, CPB2, CRABP2, CRAT, CYP17A1, CYP19A1, CYP2A13, CYP2A6, CYP2B6, CYP2C8, CYP2C9, CYP2D6, CYP2E1, CYP3A4, CYP51A1, DCK, DDR1, DEFB1, DHFR, DPP4, EGFR, ENPEP, EPHX2, EPRS1, ERBB3, ERBB4, ESR1, ESR2, F10, F11, F2, FABP4, FARS2, FDPS, FECH, FKBP1A, FKBP1B, FKBP3, FKBP5, FOLH1, FOLR2, GABBR1, GATM, GBA1, GRIA2, GRIK1, GRM5, GSR, GSS, GSTA1, GSTA2, GSTA3, GSTM1, GSTM2, GSTO1, GSTO2, GSTP1, GSTT2B, GSTZ1, HAGH, HDAC7, HDAC8, HIF1AN, HLA-A, HLA-B, HMGCR, HNMT, HPGDS, HSD11B1, HSD17B1, INS, ITGAL, ITK, KDR, KIT, LCK, LPA, LTC4S, LYZ, MAOB, MAP3K7, MAPK11, MAPK14, MDM4, MEN1, METAP2, MGAM, MIOX, MMP12, MMP13, NAALAD2, NAMPT, NEDD4, NMRAL1, NNMT, NOS2, NOS3, NQO2, NR1I2, NR3C1, NR3C2, NT5E, ORM2, PAH, PDE4A, PDE4B, PDE4D, PDE5A, PDE6C, PFKFB3, PGR, PHKG2, PIM1, PLAU, PLG, PMM2, PNP, PPARD, PPARG, PPIA, PRKACA, PRKG1, PTGES, PTGR2, PTGR3, PYGL, RARB, RARG, RARS1, RBP2, RBP4, REN, RET, RFK, RORC, RXRA, S100A4, SERPINA1, SERPINA6, SERPINA7, SHBG, SIGLEC7, SOD1, SPR, SRC, SULT1A1, SULT1E1, SULT2A1, SULT2B1, SYK, THRA, THRB, TNNC1, TREM1, TTPA, TTR, TYMS, ULBP3, VDR, WARS1
